Paper: PMC10713111 (part 2 of 2)
Source: Rummagene, which extracts columns of genes from supplementary tables. Genes are given as human symbols even where the study used another organism, and not in the table's order.

Column: medi-102-e36544-s002.xls-RBP_table-members_of_paralogous_family; medi-102-e36544-s003.xls-RBP_families-paralogous_family
Genes (786): AAR2, ABCE1, ABT1, ACIN1, ADAT2, ADAT3, AIMP1, AIMP2, AKAP1, AKAP17A, ALKBH1, ALKBH5, ALYREF, API5, APOBEC4, APTX, AQR, ARL6IP4, ASCC1, BARD1, BCDIN3D, BICC1, BMS1, BOP1, BRCA1, BRIX1, BUD13, BYSL, C11orf68, C1D, C1QBP, CACTIN, CASC3, CCDC59, CCDC86, CD2BP2, CDC5L, CEBPZ, CHERP, CHTOP, CLASRP, CLP1, CMSS1, CMTR1, CMTR2, CNOT1, CNOT10, CNOT11, CNOT2, CNOT3, CNOT4, CNOT9, CNP, CPSF1, CPSF2, CRNKL1, CSDE1, CSTF3, CTU1, CTU2, CWC15, CWC22, CWC25, DALRD3, DAP3, DARS1, DARS2, DBR1, DCAF13, DCP2, DCPS, DDX10, DDX18, DDX24, DDX27, DDX31, DDX41, DDX49, DDX51, DDX52, DDX54, DDX55, DDX56, DDX6, DEK, DENR, DGCR8, DHX34, DHX37, DICER1, DKC1, DNAAF2, DNAAF6, DNAJC21, DNMT1, DNTTIP2, DRG1, DRG2, DROSHA, DUS1L, DUS2, DUS3L, DUS4L, DXO, DZIP3, EARS2, EBNA1BP2, EDC3, EDC4, EED, EEF1AKMT2, EEF1E1, EEF1G, EEF2K, EIF1AD, EIF2A, EIF2B1, EIF2B2, EIF2B3, EIF2B4, EIF2B5, EIF2D, EIF2S1, EIF2S2, EIF3A, EIF3B, EIF3D, EIF3E, EIF3G, EIF3H, EIF3J, EIF3K, EIF3L, EIF3M, EIF4ENIF1, EIF5, EIF5B, EIF6, ELAC1, ELAC2, EMG1, ENDOU, ENDOV, EPRS1, ERAL1, ESF1, ESS2, ETF1, EXO1, EXOSC1, EXOSC10, EXOSC2, EXOSC3, EXOSC5, FARSA, FARSB, FASTKD1, FASTKD2, FASTKD5, FAU, FCF1, FIP1L1, FTO, FTSJ1, FTSJ3, FYTTD1, GAR1, GATB, GATC, GEMIN2, GEMIN4, GEMIN5, GEMIN6, GEMIN7, GEMIN8, GFM1, GFM2, GLE1, GNL2, GPATCH1, GPATCH4, GPKOW, GRWD1, GTF2F1, GTF3A, GTPBP3, GTPBP4, GUF1, HDLBP, HEATR1, HELZ, HENMT1, HINT3, HTATSF1, IARS1, IARS2, IGHMBP2, IMP3, IMP4, INTS1, INTS10, INTS12, INTS2, INTS3, INTS4, INTS5, INTS7, INTS8, INTS9, IPO11, IPO4, IPO9, ISY1, KARS1, KGD4, KIN, KPNB1, KRR1, L1TD1, LARP6, LARS1, LARS2, LAS1L, LENG9, LRPPRC, LRRC47, LSM1, LSM10, LSM11, LSM12, LSM2, LSM3, LSM4, LSM5, LSM7, LUZP4, MAEL, MAK16, MARF1, MARS2, MATR3, MCTS1, MECP2, MEPCE, METTL1, METTL14, METTL3, METTL5, MPHOSPH10, MPHOSPH6, MRM1, MRM2, MRM3, MRPL1, MRPL10, MRPL11, MRPL12, MRPL13, MRPL14, MRPL15, MRPL16, MRPL17, MRPL18, MRPL19, MRPL2, MRPL20, MRPL21, MRPL22, MRPL23, MRPL24, MRPL27, MRPL28, MRPL3, MRPL32, MRPL33, MRPL34, MRPL35, MRPL36, MRPL37, MRPL39, MRPL4, MRPL40, MRPL41, MRPL42, MRPL43, MRPL44, MRPL45, MRPL46, MRPL47, MRPL48, MRPL49, MRPL50, MRPL51, MRPL52, MRPL53, MRPL54, MRPL55, MRPL57, MRPL58, MRPL9, MRPS10, MRPS11, MRPS12, MRPS14, MRPS15, MRPS16, MRPS17, MRPS18A, MRPS18B, MRPS18C, MRPS2, MRPS21, MRPS22, MRPS23, MRPS24, MRPS25, MRPS26, MRPS27, MRPS28, MRPS30, MRPS31, MRPS33, MRPS34, MRPS35, MRPS5, MRPS6, MRPS7, MRPS9, MRRF, MRTO4, MSL3, MTERF4, MTFMT, MTG1, MTHFSD, MTIF2, MTIF3, MTO1, MTREX, MTRFR, MVP, NAA38, NAF1, NARS1, NARS2, NAT10, NCBP1, NCBP3, NELFE, NGDN, NHP2, NIFK, NIP7, NKRF, NMD3, NOA1, NOB1, NOC2L, NOC3L, NOC4L, NOL10, NOL11, NOL12, NOL3, NOL6, NOL7, NOL8, NOL9, NOLC1, NOM1, NOP10, NOP14, NOP16, NOP53, NOP56, NOP58, NOP9, NSA2, NSRP1, NSUN2, NUCLEOLIN, NUDT21, NUFIP1, NUFIP2, NUP153, NUP42, NUTF2, PAIP1, PAN2, PAN3, PARK7, PARS2, PCF11, PDCD11, PDCD4, PDCD7, PELO, PES1, PHAX, PHF5A, PHRF1, PIH1D1, PIH1D2, PIN4, PINX1, PLD6, PLRG1, PNN, PNO1, PNPT1, POLDIP3, POLR1E, POLR1G, POLR2D, POLR2E, POLR2F, POLR2G, POLR2H, POLR2I, POLR2K, POLR2L, POLRMT, POP1, POP4, POP5, POP7, PPAN, PPP1R8, PQBP1, PRIM1, PRKDC, PRORP, PRPF18, PRPF3, PRPF31, PRPF38A, PRPF38B, PRPF39, PRPF6, PRPF8, PSMA6, PSTK, PTCD1, PTCD2, PTCD3, PTRH1, PTRH2, PTRHD1, PUF60, PUM3, PUS1, PUS10, PUS3, PUSL1, PWP2, PYM1, QRSL1, RAMAC, RAN, RBBP6, RBM17, RBM18, RBM19, RBM20, RBM22, RBM25, RBM28, RBM33, RBM34, RBM41, RBM42, RBM43, RBM44, RBM45, RBM48, RBM8A, RBMX2, RDM1, REPIN1, REXO1, REXO2, RIDA, RIOK2, RNASE10, RNASE13, RNASE9, RNASEH1, RNASEH2A, RNASEH2B, RNASEH2C, RNASEK, RNASEL, RNASET2, RNH1, RNMT, RNPC3, RNPS1, RO60, RP9, RPF1, RPF2, RPL10A, RPL11, RPL12, RPL13, RPL13A, RPL14, RPL15, RPL17, RPL18, RPL18A, RPL19, RPL21, RPL23, RPL23A, RPL24, RPL27, RPL27A, RPL28, RPL29, RPL30, RPL31, RPL32, RPL34, RPL35, RPL35A, RPL36, RPL37, RPL37A, RPL38, RPL4, RPL41, RPL5, RPL6, RPL7A, RPL8, RPL9, RPLP0, RPLP1, RPLP2, RPP14, RPP21, RPP30, RPP38, RPP40, RPS10, RPS11, RPS12, RPS13, RPS14, RPS15, RPS15A, RPS16, RPS18, RPS19, RPS19BP1, RPS2, RPS20, RPS21, RPS23, RPS24, RPS25, RPS26, RPS27A, RPS28, RPS29, RPS3, RPS3A, RPS5, RPS6, RPS7, RPS8, RPS9, RPUSD1, RPUSD2, RRP12, RRP15, RRP36, RRP7A, RRP8, RRP9, RRS1, RSL1D1, RSL24D1, RSRC1, RTCB, RTF1, RUVBL1, RUVBL2, SAMHD1, SAP18, SARNP, SART1, SART3, SBDS, SCAF1, SCAF11, SEPSECS, SETD7, SETX, SF3A1, SF3A2, SF3A3, SF3B1, SF3B2, SF3B4, SF3B5, SF3B6, SFSWAP, SHQ1, SKIC2, SLBP, SLC4A1AP, SLIRP, SLU7, SMG1, SMG5, SMG6, SMG7, SMG8, SMG9, SMNDC1, SND1, SNIP1, SNRNP25, SNRNP27, SNRNP48, SNRPA1, SNRPC, SNRPD1, SNRPD2, SNRPD3, SNRPE, SNRPG, SNU13, SNUPN, SNW1, SON, SPOUT1, SRA1, SRBD1, SRFBP1, SRP14, SRP19, SRP54, SRP68, SRP72, SRP9, SRPRA, SRRM1, SRRM4, SRRT, SSU72, STN1, SUB1, SUPT4H1, SUPT5H, SUPT6H, SUPV3L1, SURF6, SUZ12, SWT1, SYF2, SYMPK, TARBP1, TBL3, TCOF1, TDRD10, TDRD12, TDRD3, TDRD5, TDRD7, TDRKH, TEFM, TEP1, TERT, TFAM, TFB2M, TFIP11, TGS1, THG1L, THOC1, THOC2, THOC3, THOC5, THOC6, THOC7, THUMPD1, TOE1, TPR, TRDMT1, TRIT1, TRMT1, TRMT11, TRMT112, TRMT13, TRMT1L, TRMT44, TRMT5, TRMT6, TRMT61A, TRMT61B, TRMU, TRNT1, TRPT1, TSEN15, TSEN2, TSEN34, TSEN54, TSFM, TSN, TSNAX, TSR1, TSR2, TSR3, TTF2, TYW2, TYW3, U2SURP, UBTF, UPF2, URB1, URB2, URM1, USB1, USP10, USP39, UTP11, UTP15, UTP18, UTP20, UTP23, UTP3, UTP6, VARS2, WARS1, WARS2, WBP4, WDR3, WDR36, WDR4, WDR43, WDR46, WRAP53, XAB2, XPO1, XPO4, XPO5, XPO6, XPOT, XRCC6, XRN1, XRN2, YARS1, YARS2, YRDC, YTHDC1, ZC3H10, ZC3H11A, ZC3H13, ZC3H14, ZC3H15, ZC3H18, ZC3H3, ZC3HAV1L, ZC3HC1, ZCCHC17, ZCCHC24, ZCCHC3, ZCCHC7, ZCCHC8, ZCCHC9, ZCRB1, ZFC3H1, ZGPAT, ZMAT2, ZMAT3, ZMAT5, ZNF579, ZNF598, ZNF622, ZNF638, ZNF768, ZNFX1, ZNHIT6, ZRANB2

Column: medi-102-e36544-s002.xls-RBP_table-representative_family_member
Genes (316): A1CF, AAMP, AARS1, AARSD1, ABCF1, ACO1, ADAD1, AEN, AFF1, AGFG1, AGO1, AICDA, AKAP13, AKAP8, ALKBH8, ANG, ANGEL1, ANKHD1, APEX1, ARPP21, ASCC3, ASH1L, ATG16L1, ATXN1, ATXN2, AUH, AZGP1, BAZ2A, BCLAF1, BTRC, BUB3, BZW1, C2orf15, C6orf52, CALR, CAPRIN1, CARHSP1, CARS1, CAVIN4, CCAR1, CCNC, CDC40, CDK10, CDK5RAP1, CELF1, CIRBP, CLK1, CNBP, CNOT7, CPEB1, CPSF3, CPSF4, CPSF6, CRYZ, CSTF1, CSTF2, CTIF, CWF19L1, DAZ1, DAZAP1, DCP1A, DDB1, DDX17, DDX19A, DDX20, DDX21, DDX23, DDX28, DDX3X, DDX60, DHX15, DHX36, DHX38, DIMT1, DIS3, DNAH1, DNAJC12, DNAL4, DNMT3A, DUSP11, DZIP1, EEF1A1, EEF1B2, EEF2, EEFSEC, EIF1, EIF1AX, EIF2AK1, EIF2S3, EIF3C, EIF3I, EIF4A1, EIF4B, EIF4E, EIF4G1, EIF5A, ELAVL1, ENDOG, ENOX1, ERI1, ERN1, EWSR1, EXOSC4, EXOSC7, EZH1, FAM120A, FARS2, FASTK, FBL, FBXO17, FMR1, FRG1, FUBP1, G3BP1, GAPDH, GCFC2, GNL1, GNL3, GPATCH8, GSPT1, GTPBP1, GTPBP10, HABP4, HARS1, HDGF, HELZ2, HEXIM1, HNRNPA0, HNRNPC, HNRNPF, HNRNPK, HNRNPL, HNRNPM, HNRNPU, HSPBAP1, IFIT1, IGF2BP1, ILF2, INTS6L, IPO13, IPO5, IPO7, JAKMIP1, KAT5, KHDC1, KHDRBS1, KTN1, LARP1, LARP4, LARP7, LCMT1, LIN28A, LONP1, LRRFIP1, LSM14A, LSM6, LUC7L, MAGOH, MAZ, MBNL1, METAP2, METTL25, METTL2A, MEX3A, MKRN1, MOV10, MPST, MTPAP, MTRF1, NANOS1, NCBP2, NFX1, NONO, NOP2, NOVA1, NPM1, NR0B1, NSUN5, NUDT16, NXF1, NXT1, NYNRIN, OAS1, PABPC1, PABPN1, PAIP2, PAPOLA, PARN, PARP1, PARP11, PARP4, PATL1, PEBP1, PEG10, PIWIL1, PNRC1, POLR1B, POLR2A, POLR2J, PPARGC1A, PPIA, PPIB, PPP1R10, PRDX1, PRKRA, PRPF19, PRPF40A, PSMA1, PTGES3, PUM1, PURA, PUS7, QTRT1, R3HCC1, RANBP17, RANBP2, RARS1, RAVER1, RBFOX1, RBM10, RBM11, RBM14, RBM15, RBM23, RBM24, RBM26, RBMS1, RBMX, RBPMS, RC3H1, RCL1, RIGI, RIOK1, RNASE11, RNF113A, RNF17, RPL10, RPL22, RPL26, RPL3, RPL36A, RPL39, RPL7, RPP25, RPS17, RPS27, RPS4X, RPSA, RPUSD3, RRP1, SAFB, SAMD4A, SCAF4, SECISBP2, SETD1A, SIDT1, SMAD1, SMN1, SNRNP35, SNRPA, SNRPB, SPATS2, SREK1, SRPK1, SRRM2, SRSF1, SRSF10, STAU1, SUGP1, TAF9, TARS1, TCERG1, TDRD15, TENT2, TENT4B, TENT5A, TEX13A, THUMPD2, TIA1, TLR3, TNPO1, TNRC6A, TOP1, TOP3A, TRA2A, TRIM21, TRIM25, TRIM45, TRMT10B, TRMT2A, TRUB1, TSLIG3A, TXNL4A, TYW1, U2AF1, U2AF2, UBA1, UBA52, UBAP2, UNK, UPF3A, UTP14A, VARS1, WDR12, YBX1, YTHDF1, ZC3H12A, ZC3H4, ZC3H7A, ZCCHC14, ZFP36, ZFP62, ZFR, ZMAT1, ZNF239, ZNF385A
